Paper: PMC8586218
Gene lists read by software from the paper's tables and supplementary files (Rummagene). Names were converted to human gene symbols, whatever the organism studied; row order is not kept.

Column: Table_2.XLSX-Sheet1-id
Caption: Cox regression analysis suggested that 22 ferroptosis-related genes correlated with the prognosis of PCa (**Supplementary Table 2**)  Click here for additional data file
Genes (22): AIFM2, AKR1C1, AKR1C2, AKR1C3, ALOX12, CBS, CS, CYBB, DPP4, EMC2, FADS2, FANCD2, FTH1, G6PD, HMOX1, MT1G, NCOA4, NFS1, PCBP2, SLC1A5, SQLE, TFRC

Column: Table_1.XLSX-Sheet1-gene
Caption: the corresponding normal tissues in the TCGA cohort (FDR < 0.05) (Figure 2A and **Supplementary Table 1**)  Click here for additional data file
Genes (58): ABCC1, ACACA, ACO1, ACSF2, ACSL1, ACSL3, ACSL4, ACSL6, AIFM2, AKR1C1, AKR1C2, ALOX12, ALOX15, ATG5, CBS, CD44, CRYAB, CS, EMC2, FADS2, FANCD2, FDFT1, FTH1, FTL, G6PD, GCLC, GCLM, GLS2, GPX4, HSBP1, HSPB1, KEAP1, MAP1LC3B, MT1G, NCOA4, NFE2L2, NFS1, NOX1, PCBP2, PEBP1, PGD, PHKG2, PRNP, PTGS2, RPL8, SAT1, SAT2, SLC1A5, SLC39A14, SLC39A8, SLC40A1, SLC7A11, STEAP3, TF, TFRC, TP53, VDAC3, ZEB1
